Gene lists read by software from the paper's tables and supplementary files (Rummagene). Names were converted to human gene symbols, whatever the organism studied; row order is not kept.

Genes (5): CD74 MRC1 P2RY12 CD163 TMEM119
Column: 41598_2020_68086_MOESM1_ESM.docx-0-Supplementary_Table_1_Markers_of_interest_chosen_to_study_in_this_study; 41598_2020_Article_68086.nxml--Marker
Caption: Supplementary file1 (DOCX 5998 kb)

Paper: PMC7366669
